Paper: PMC8226361 (part 3 of 3)
Source: Rummagene, which extracts columns of genes from supplementary tables. Genes are given as human symbols even where the study used another organism, and not in the table's order.

Column: sj-xlsx-2-cix-10.1177_11769351211027592.xlsx-Table_S3-Unnamed_2
Caption: sj-xlsx-2-cix-10.1177_11769351211027592 – Supplemental material for Re-Evaluate Fusion Genes in Prostate Cancer  Click here for additional data file
Genes (2141): AACS, AAGAB, AAK1, ABCA4, ABCB8, ABCC1, ABCC4, ABCD3, ABHD14A, ABI1, ABI2, ABL1, ABTB3, ACAA1, ACACA, ACAD10, ACOT12, ACOT7, ACP3, ACSL3, ACSS2, ACTG1, ACTL6A, ACTN1, ACTN4, ACTR8, ACY1, ADAM18, ADAM9, ADAMDEC1, ADAMTS2, ADAMTS6, ADCK1, ADCY3, ADCY8, ADGRA3, ADGRB3, ADGRE2, ADGRE5, ADGRL1, ADGRL3, ADGRV1, ADIRF, ADK, ADORA1, ADSS2, AFDN, AFF1, AFF3, AFMID, AGAP1, AGAP5, AGBL3, AGER, AGO2, AGO3, AGPAT3, AGTPBP1, AHCYL2, AHI1, AIF1L, AIG1, AK1, AKAP1, AKAP12, AKAP17A, AKIRIN1, AKT3, ALDH8A1, ALG12, ALG14, ALG5, ALMS1, ALOX15B, AMACR, AMBRA1, AMD1, AMH, AMOTL1, ANAPC10, ANAPC11, ANAPC5, ANK1, ANK2, ANK3, ANKH, ANKRD12, ANKRD13A, ANKRD13D, ANKRD23, ANKRD28, ANKRD31, ANKRD36, ANKRD39, ANKRD52, ANKS1A, ANKS3, ANO1, ANO3, ANO6, ANO7, ANP32E, ANXA8, AOPEP, AP1G1, AP3S2, AP5B1, APC, APLP2, APOBR, APOLD1, APTX, AQP9, AR, ARAP1, ARAP3, ARB2A, ARF3, ARFGEF1, ARFGEF2, ARFGEF3, ARHGAP10, ARHGAP21, ARHGAP24, ARHGAP6, ARHGEF11, ARHGEF12, ARHGEF3, ARHGEF4, ARID2, ARID4B, ARID5B, ARL15, ARL3, ARL5A, ARL5B, ARMCX5, ARRDC2, ASAH1, ASAP1, ASB3, ASCC1, ASCC3, ASH1L, ASH2L, ASIC3, ASL, ASNSD1, ASPDH, ASS1, ASXL2, ATAD1, ATAD2B, ATE1, ATF3, ATF4, ATG10, ATG4B, ATG5, ATIC, ATM, ATN1, ATP11B, ATP23, ATP2C1, ATP2C2, ATP5F1C, ATP5MC2, ATP5ME, ATP5MJ, ATP6AP2, ATP6V1A, ATP6V1B1, ATP6V1B2, ATP6V1E2, ATP6V1F, ATP7A, ATP8B1, ATPSCKMT, ATRX, ATXN1, ATXN2L, ATXN7L1, ATXN7L3, AXIN1, AZGP1, B3GALT5, B4GALNT2, B4GALT5, B4GALT6, BABAM2, BACE2, BACH1, BACH2, BAG4, BAG6, BAGE3, BANF1, BANP, BARX2, BAZ1B, BAZ2B, BBOX1, BCAP29, BCAS1, BCL2, BCL2L13, BCL2L2, BCL7A, BCOR, BCR, BECN1, BEND7, BGLAP, BICD1, BIK, BLTP2, BLTP3A, BMPER, BMPR1B, BNC1, BNC2, BNIP3L, BOC, BPI, BPTF, BRAF, BRD8, BRINP3, BSN, BTBD1, BTBD10, BTF3L4, BTRC, C2CD5, C5AR2, CAAP1, CAB39, CABIN1, CACNA1A, CACNA1G, CACNA2D4, CACNB1, CACNB4, CADM1, CADM4, CALML6, CAMK2D, CAMK2G, CAMKK2, CAMKMT, CAMTA1, CAND1, CANX, CAPN2, CAPN5, CAPS, CAPZA1, CAPZB, CARS2, CASK, CASP7, CASTOR2, CASZ1, CBX1, CCDC141, CCDC178, CCDC191, CCDC30, CCDC63, CCDC7, CCDC85C, CCDC88C, CCDC93, CCK, CCNC, CCND1, CCNH, CCNT2, CCNY, CCR5, CCS, CCSER1, CCSER2, CD163, CD164, CD44, CD58, CD8B, CD9, CD96, CDC16, CDC25C, CDC42BPA, CDH1, CDH12, CDH24, CDK12, CDK14, CDK19, CDK5RAP2, CDKAL1, CDRT4, CDYL2, CEBPZ, CELF1, CELF5, CENPU, CEP104, CEP112, CEP170, CEP170B, CEP295, CEP41, CEP43, CEP70, CEP89, CERCAM, CERS4, CERS6, CERT1, CFAP300, CFAP45, CGNL1, CHCHD6, CHD2, CHD3, CHEK2, CHFR, CHIC1, CHL1, CHRNB1, CHST7, CHUK, CIDEC, CILK1, CIMAP2, CIT, CITED1, CIZ1, CKAP2, CKMT2, CKS1B, CLASP2, CLCN2, CLDN14, CLEC16A, CLEC2D, CLIP1, CLIP2, CLIP4, CLK3, CLK4, CLN6, CLNS1A, CLOCK, CLPB, CLSTN2, CLTCL1, CLVS1, CMAS, CMIP, CMSS1, CMTM4, CNBD1, CNBP, CNKSR3, CNNM2, CNOT1, CNTN3, CNTN5, CNTNAP2, COA4, COG1, COG3, COG4, COL10A1, COL22A1, COL3A1, COL4A6, COL8A1, COLEC10, COLEC12, COLGALT2, COMMD10, COMMD5, COMMD7, COP1, COPRS, COQ8B, CORIN, COX11, COX14, COX4I2, COX6A1, CPEB3, CPED1, CPLX2, CPNE3, CPNE4, CPNE8, CPQ, CPSF4L, CPSF7, CPT1A, CRACDL, CRACR2A, CRBN, CREBBP, CRIM1, CRIP2, CRKL, CRPPA, CRTC1, CRTC2, CRTC3, CS, CSDE1, CSF1, CSMD1, CSMD3, CSNK1A1, CSNK1G3, CTDNEP1, CTDSP1, CTDSP2, CTIF, CTNNA1, CTNNA2, CTNNBL1, CTNND1, CTPS1, CTSC, CTTN, CUL1, CUL5, CUX1, CUX2, CXXC5, CYB5B, CYB5R4, CYFIP1, CYP4V2, CYTH2, DAAM1, DAB2IP, DAGLA, DAZAP1, DBN1, DCAF1, DCAF5, DCAF6, DCBLD2, DCDC1, DCDC2, DCP1A, DCP1B, DCUN1D4, DCUN1D5, DDX10, DDX17, DDX18, DDX39A, DDX56, DDX6, DECR2, DEDD2, DENND1A, DENND1B, DENND2A, DENND2D, DENND4B, DEPDC1B, DEPDC5, DERL2, DET1, DEUP1, DGKB, DGKD, DGKI, DGKQ, DHCR24, DHRS4, DHRS7, DHX57, DHX9, DIABLO, DIP2A, DIP2B, DIP2C, DIRAS1, DIS3L2, DISP1, DKK2, DLG2, DLG5, DMGDH, DMXL2, DNAH17, DNAI1, DNAJA3, DNAJA4, DNAJC13, DNAJC14, DNAJC15, DNAJC18, DNAJC21, DNAJC25-GNG10, DNAJC3, DNAJC4, DNAJC5, DNM2, DNMBP, DNPEP, DOCK1, DOCK4, DOCK7, DOCK8, DOCK9, DOP1A, DOT1L, DPAGT1, DPP6, DPPA2, DPY19L3, DPYD, DSTYK, DTD1, DTHD1, DTNA, DTX2, DUS3L, DUSP16, DUSP3, DVL3, DYM, DYNC1H1, DYNC2H1, DYNC2I1, EBF1, ECE1, EDA, EDARADD, EDNRA, EED, EEF1AKMT3, EEF1G, EEF2K, EEFSEC, EFEMP1, EFHC1, EFNA5, EFNB2, EFTUD2, EGLN2, EHF, EHMT1, EIF3H, EIF3K, EIF4A1, EIF4E3, EIF4G2, ELF2, ELF3, ELK4, ELL, ELN, ELP5, EMC3, EMC8, EMID1, EML1, ENOX1, ENPEP, ENPP1, ENSA, ENTPD4, ENTR1, EP300, EP400, EPB41, EPB41L4B, EPHA6, EPHB1, ERBB4, ERBIN, ERC2, ERCC6, ERCC6L2, ERG, ERGIC1, ERGIC2, ERH, ERI1, ERMARD, ERN1, ERP44, ESCO1, ESD, ESF1, ESR1, ESRRA, ETNK2, ETV1, ETV4, ETV5, EVL, EWSR1, EXOC2, EXOC3L2, EXOC4, EXOC5, EXT1, EXTL2, EYA2, EYA3, FAAH, FAF1, FAF2, FAM117A, FAM133B, FAM13C, FAM193A, FAM20A, FAM219A, FAM234B, FAM47E-STBD1, FAM53A, FANCC, FANCD2, FANCI, FANCL, FARP1, FARS2, FARSB, FASTKD2, FAT3, FBN3, FBP1, FBXL17, FBXL5, FBXO16, FBXO25, FBXO28, FBXO32, FBXO45, FBXO46, FBXW7, FCRL1, FDFT1, FEM1B, FER, FGD4, FGFR1, FGGY, FKBP15, FKBP1A, FKBP1B, FLCN, FLNB, FLRT3, FMR1, FNDC3B, FNIP1, FOS, FOXA1, FOXN3, FREM1, FRMD8, FRYL, FSHR, FTH1, FTO, FTSJ3, FUBP1, FYB1, GABARAPL2, GABBR1, GABBR2, GABPB1, GABPB2, GABRB3, GABRG3, GALK2, GALNT16, GALNT17, GALNT18, GALNT2, GAS2, GAS7, GATD3, GBE1, GBF1, GCLC, GCN1, GCSH, GDPD1, GFOD2, GFRA2, GID8, GIGYF2, GIT2, GJA3, GJC3, GLI3, GLI4, GLIPR1L1, GLOD4, GLP2R, GLRA2, GMDS, GMNN, GNA14, GNAI2, GNAQ, GNB1, GNE, GNG12, GNG4, GOLGA3, GOLGA4, GOLGB1, GOLIM4, GON4L, GORASP2, GOT1, GPATCH8, GPC6, GPR107, GPR75, GPRASP2, GPT, GRAMD1A, GRAMD1C, GRAMD2A, GRB2, GRHL2, GRID1, GRIK5, GRK5, GRK6, GRM1, GRM4, GRM5, GSE1, GSK3B, GSTCD, GSTT1, GTF2A2, GTF2E2, GTF2I, GTF2IRD2, GTPBP8, GTSE1, GUCY1B1, GUCY2C, GULP1, GZMA, H2AX, H6PD, HACL1, HAT1, HBS1L, HDAC1, HDAC4, HDAC9, HDGFL3, HDLBP, HECTD4, HELQ, HELZ, HEPH, HERC1, HERC2, HEXIM2, HGSNAT, HIF1AN, HIPK2, HIVEP2, HJURP, HJV, HK1, HLA-C, HLA-E, HMGCLL1, HNRNPC, HNRNPUL1, HNRNPUL2, HOMER2, HOOK3, HP1BP3, HPCAL1, HPGDS, HPR, HPS4, HPS5, HPSE2, HSBP1L1, HSD3B1, HSF1, HSF4, HSP90AA1, HSP90AB1, HSP90B1, HSPA12A, HSPA1L, HSPBP1, HTRA4, HYOU1, HYPK, IARS2, ICA1, ICE1, IDH3A, IDO2, IFT140, IFT70A, IFT81, IFT88, IGSF21, IKZF2, IKZF3, IL17RB, IL1RAP, IL21R, IL33R, IMMP2L, ING4, INPP4B, INPP5F, INSC, INSR, INTS3, INTS8, IP6K1, IP6K2, IPO11, IPO7, IPO8, IQCH, IQGAP3, IRAK2, IRS2, ITGA4, ITGA7, ITGAL, ITGB1, ITLN2, ITPK1, ITPR1, ITPR2, ITSN1, IWS1, JADE1, JAG1, JAM2, JAM3, JAZF1, JMJD1C, KANK1, KARS1, KAT6A, KAT6B, KATNB1, KATNIP, KCNIP4, KCNMA1, KCNMB3, KCNS3, KCNT1, KCNT2, KCTD10, KCTD5, KDM2A, KDM2B, KDM4A, KDM4B, KDM5A, KDM5C, KDM5D, KDR, KEAP1, KHDRBS3, KIAA0753, KIAA1191, KIAA1217, KIAA1958, KIF13A, KIF16B, KIF1B, KIF21A, KIF24, KIF26B, KIF2A, KIF5A, KIF5B, KLF5, KLHDC10, KLHL1, KLHL20, KLK11, KLK2, KLK4, KLK7, KMT2C, KMT5B, KPNA5, KRABD4, KRAS, KSR2, KTN1, KYAT1, L3MBTL3, LAMC1, LARGE1, LARP4, LARP4B, LATS1, LCE3D, LCLAT1, LCOR, LDHA, LDLRAD3, LGR5, LHX3, LIMCH1, LIMK2, LIMS1, LINGO2, LIPA, LIPJ, LIPT1, LITAF, LIX1, LMAN2, LMBRD2, LMNB2, LMO3, LMO7, LMTK1, LNP1, LNPK, LPIN2, LPP, LRAT, LRBA, LRIG2, LRMDA, LRP1B, LRP8, LRRC27, LRRC37A3, LRRC59, LRRC8A, LRRFIP2, LSAMP, LSM1, LSM14A, LSP1, LTBP1, LTBP2, LTBP4, LUC7L2, LUC7L3, LYPLAL1, MACROH2A2, MAD1L1, MAD2L2, MALT1, MAN1B1, MAN1C1, MAN2B1, MANEAL, MAP2K6, MAP3K1, MAP3K2, MAP3K7, MAP4K4, MAP4K5, MAP7, MAPK1, MAPK8IP3, MAPRE1, MAPT, MARCHF1, MARK1, MARK2, MARK3, MAST2, MAST3, MAST4, MATK, MBD5, MBLAC1, MBNL2, MBOAT2, MBOAT7, MBP, MBTPS2, MC1R, MCCC1, MCF2L, MCM3AP, MCM9, ME1, ME3, MECOM, MECP2, MED1, MED13L, MED23, MED26, MED27, MED4, MED9, MEF2C, MEGF11, MEGF8, MEGF9, MEMO1, MET, METTL21A, METTL22, METTL2B, METTL9, MFF, MFN2, MGA, MGAT4A, MGAT4C, MGLL, MGRN1, MIA2, MIA3, MIB1, MICAL3, MIDEAS, MIER2, MIGA1, MIMS1, MINDY3, MINPP1, MIPEP, MITF, MLLT3, MLXIPL, MMADHC, MMP15, MNAT1, MOBP, MOGAT2, MORC1, MORC2, MORF4L1, MORN1, MPND, MPZL1, MRE11, MROH1, MRPL30, MRPL37, MRPL39, MRPL46, MRPL47, MRPS10, MRPS28, MRPS31, MRS2, MRTFA, MSANTD3, MSH2, MSI1, MSI2, MSMB, MSR1, MTCL2, MTDH, MTF1, MTFR1L, MTG1, MTMR14, MTMR2, MTMR4, MTOR, MTREX, MTURN, MTUS2, MTX2, MX1, MYBPC1, MYBPC2, MYCBP2, MYD88, MYEF2, MYH10, MYH14, MYH7, MYH9, MYL12B, MYL4, MYO16, MYO18A, MYO9B, MYOM3, MYT1, N4BP1, NAA35, NAALADL2, NAB1, NACC2, NADK2, NAP1L1, NAPA, NAPEPLD, NAT9, NAV2, NBEA, NBR1, NCALD, NCAPD3, NCBP1, NCEH1, NCKAP5, NCOA2, NCOA4, NCOA6, NCOR1, NCOR2, NCR1, NDE1, NDUFA11, NDUFAF2, NDUFB2, NDUFB8, NDUFS8, NEBL, NECTIN3, NEDD4L, NEK1, NELL2, NF1, NFAT5, NFATC3, NFIB, NFX1, NIPSNAP3A, NIT1, NKAIN2, NKAIN3, NKTR, NLRP11, NME4, NME7, NMNAT1, NMNAT3, NOL3, NOL4, NOS1AP, NOTCH1, NOTCH2, NOTCH4, NOVA1, NPEPL1, NPEPPS, NPM1, NPRL3, NPSR1, NPY, NR2C2AP, NR4A1, NR5A2, NR6A1, NRBF2, NRG3, NRG4, NRP1, NRXN1, NSD1, NSD3, NSF, NSUN7, NT5C3A, NT5DC1, NTNG2, NUB1, NUDT1, NUDT4, NUFIP1, NUMA1, NUMB, NUMBL, NUP153, NUP205, NUP58, NUP93, NUP98, NUPR1, NWD2, NXN, OAF, OBSL1, OCA2, OCIAD1, ODAD2, ODAPH, ODF2L, OGA, OGDH, OLA1, OPA1, OPHN1, OPN4, OR51B5, OR51E2, ORMDL3, OSBPL1A, OSBPL8, OSTF1, OTUD5, OXR1, P4HB, PABPN1, PACC1, PACS1, PAFAH1B3, PAG1, PAGE2B, PAIP2B, PALM, PALS1, PAPPA, PARD3, PARD3B, PARD6B, PARP1, PARP6, PASK, PATE2, PATJ, PBX1, PBX2, PBX3, PCBP2, PCCA, PCDH11Y, PCDH15, PCDH9, PCDHA8, PCDHB7, PCLO, PCM1, PCMTD1, PCNX1, PCYT1A, PDCD10, PDCD2L, PDE11A, PDE3A, PDE4D, PDE8B, PDGFD, PDIA4, PDIA6, PDILT, PDLIM4, PDLIM5, PDLIM7, PDPR, PDS5A, PDS5B, PDXDC1, PDZD8, PDZRN3, PEAR1, PELI3, PENK, PERP, PEX14, PEX26, PFKP, PGK1, PHACTR2, PHACTR4, PHAX, PHC3, PHF10, PHF12, PHF13, PHF21A, PHF23, PHF3, PHF8, PHLDB1, PI15, PI3, PI4KA, PIAS1, PIBF1, PICALM, PIEZO1, PIGH, PIGO, PIGW, PIK3C2A, PIK3CG, PIK3R1, PIP4K2B, PIP5K1B, PITPNM1, PIWIL1, PIWIL4, PJA2, PKD1L1, PKHD1, PKIA, PKP2, PLA2G4A, PLAAT3, PLBD1, PLBD2, PLCB3, PLEKHA4, PLEKHA5, PLEKHB1, PLEKHG4, PLEKHN1, PLEKHO1, PLOD2, PLPP1, PLPPR1, PLS3, PLSCR4, PLXDC2, PLXNA4, PLXNB2, PMEPA1, PMF1, PMP22, PNPLA2, PNPLA7, PODXL, POLA1, POLE, POLH, POLR1A, POLR2K, POLR3D, POM121C, POMGNT1, POMK, POMT1, POTEA, POTED, POU2F1, PPA1, PPA2, PPARA, PPFIA1, PPFIA2, PPFIBP1, PPFIBP2, PPIA, PPM1B, PPM1H, PPME1, PPP1CB, PPP1R10, PPP1R12A, PPP1R12B, PPP1R16A, PPP2CA, PPP2CB, PPP2R1B, PPP2R2B, PPP2R2D, PPP2R3C, PPP2R5D, PPP2R5E, PPP3CA, PPP3CB, PPP3CC, PPP4R1, PPP4R3B, PPP5C, PPP6C, PPP6R3, PRDM15, PRDM2, PRDX1, PRDX5, PREX2, PRICKLE3, PRIM2, PRKAA1, PRKACB, PRKAG2, PRKCA, PRKCQ, PRKCSH, PRKCZ, PRKD1, PRKDC, PRKG1, PRKN, PRKRA, PRPF18, PRPF39, PRR14, PRR16, PRR22, PRR23A, PRR7, PRRC2B, PRSS3, PSAP, PSD3, PSEN2, PSMD9, PSME1, PSMG2, PSMG4, PSPH, PTEN, PTH2R, PTK2, PTP4A2, PTPRC, PTPRD, PTPRF, PTPRG, PTPRK, PTPRM, PTPRR, PTPRT, PTPRZ1, PTRHD1, PUM1, PXDNL, PYCR1, PYGO2, QARS1, QKI, QTRT2, R3HDM2, RAB20, RAB21, RAB22A, RAB25, RAB26, RAB30, RAB31, RAB4B, RAB5C, RAB8A, RABEP2, RABGAP1L, RABL6, RAC1, RAC3, RAD18, RAD50, RAF1, RAI1, RAI14, RALGAPB, RALGPS1, RALY, RANBP1, RANGAP1, RAP1GAP2, RAPGEF2, RAPGEF3, RAPGEF4, RAPGEF6, RARA, RASA2, RASAL1, RASAL2, RASGRP3, RASL12, RASSF2, RASSF8, RB1, RBFOX3, RBM14, RBM14-RBM4, RBM28, RBM33, RBM4, RBM47, RBMS2, RBPMS, RC3H2, RCAN1, REC8, REEP3, RELB, RERE, RERG, REV3L, RFC1, RFX2, RGCC, RGMB, RGS14, RGS7, RGS8, RGS9, RHBDD1, RHBDD3, RHBDF2, RHCE, RHEB, RHOU, RIMS1, RIMS2, RIN2, RINT1, RITA1, RLIM, RMND1, RNASEH1, RNF123, RNF126, RNF145, RNF150, RNF213, RNF24, RNF38, RNF6, RNF7, RNLS, RNPEP, ROBO2, RPGRIP1L, RPL13A, RPL17, RPL26, RPL29, RPL31, RPL37A, RPL7, RPL9, RPLP1, RPLP2, RPN2, RPRD1A, RPRD2, RPS14, RPS2, RPS24, RPS6KA1, RPS6KA4, RPS6KC1, RPTOR, RREB1, RRP15, RRP1B, RSBN1, RSPH1, RSPO3, RSRC2, RSU1, RTBDN, RTN3, RTN4RL1, RUNX1, RUNX2, RUSC1, RXFP1, RYBP, RYK, RYR1, RYR2, SAAL1, SAMSN1, SAR1B, SASH1, SATB2, SBF2, SCAMP3, SCAP, SCAPER, SCARB1, SCART1, SCD, SCD5, SCFD1, SCLT1, SCMH1, SCN1B, SCNM1, SCNN1G, SCP2, SCRIB, SCUBE1, SCYL1, SCYL3, SDCBP2, SDHA, SDHAF2, SDHC, SEC31A, SEC31B, SEC61A2, SEMA3A, SEMA3C, SEMA6D, SENP1, SENP2, SENP3, SEPTIN11, SEPTIN14, SEPTIN9, SERAC1, SERF2, SERHL2, SERINC5, SERPINA3, SERPINC1, SERPINF2, SET, SETD1B, SETD2, SETDB1, SF1, SF3A1, SF3A2, SFI1, SFMBT1, SFPQ, SFTPD, SGCG, SGCZ, SGPP1, SH3BP2, SH3GL2, SH3GLB2, SH3RF1, SHANK2, SHISA9, SHPRH, SHROOM1, SIL1, SIM1, SIMC1, SIN3B, SINHCAF, SIPA1L1, SIRT1, SIRT3, SKAP1, SKAP2, SKP1, SKP2, SLC10A6, SLC11A2, SLC12A2, SLC12A3, SLC16A12, SLC16A8, SLC19A1, SLC22A23, SLC22A3, SLC25A10, SLC25A20, SLC25A21, SLC25A27, SLC25A32, SLC25A39, SLC25A48, SLC26A7, SLC2A13, SLC30A10, SLC30A4, SLC30A7, SLC35B1, SLC35D2, SLC35D4, SLC35E1, SLC35F2, SLC37A3, SLC38A10, SLC38A12, SLC39A1, SLC39A14, SLC41A1, SLC44A1, SLC44A5, SLC49A4, SLC4A2, SLC4A4, SLC4A8, SLC51B, SLC6A5, SLC71A1, SLC71A2, SLC7A2, SLC7A6, SLC8A1, SLC9A2, SLC9A9, SLCO2A1, SLCO3A1, SLCO5A1, SLIT3, SLTM, SLX4IP, SMAD1, SMAD3, SMAD5, SMAD7, SMAP1, SMARCA2, SMC4, SMG5, SMG6, SMIM3, SMIM7, SMN2, SMPD4, SMYD2, SND1, SNRNP25, SNRNP70, SNRPD2, SNRPN, SNTG1, SNX29, SNX31, SNX9, SOBP, SON, SORBS2, SORBS3, SORCS3, SORT1, SP3, SPAG16, SPAG5, SPATA13, SPATA9, SPDL1, SPG11, SPICE1, SPIDR, SPINK4, SPINT2, SPOCK1, SPON2, SPOPL, SPPL2B, SPRTN, SPTBN1, SPTLC3, SPTSSA, SQOR, SRA1, SREBF2, SRGAP1, SRGAP3, SRP68, SRPK2, SRRT, SRSF5, SSBP2, SSBP3, SSTR2, ST13, ST18, ST20-MTHFS, ST6GALNAC6, ST7, ST8SIA6, STAC, STAG1, STARD13, STAT2, STAT3, STAT5B, STAU1, STAU2, STIM1, STIP1, STK24, STK3, STK32C, STK36, STK39, STMN1, STMN2, STRN3, STRN4, STT3B, STX16, STX18, STX6, STXBP1, STXBP4, STXBP5L, STYX, SUCLG1, SUGCT, SULF1, SULT1A4, SULT2B1, SUPT3H, SUPT4H1, SUV39H2, SUZ12, SVIL, SYCE1, SYCE3, SYCP2L, SYNJ1, SYP, SYS1, SYT1, SYT7, SYT9, TAB3, TACC1, TAF3, TAF4, TAF5, TAF8, TAFA2, TAFA4, TAFA5, TAGLN2, TANC2, TAOK2, TAOK3, TASOR, TASOR2, TBC1D16, TBC1D22A, TBC1D5, TBL1XR1, TBL2, TBX15, TBX21, TCF12, TCP10L, TDP1, TDRD6, TDRD7, TEC, TECPR2, TECR, TEK, TEN1, TENT2, TESC, TET2, TFIP11, TGM4, THADA, THOC2, THRAP3, THSD7B, TIA1, TIAL1, TICRR, TIGD7, TIMELESS, TIPE2, TKT, TLE1, TLK1, TLK2, TLL2, TLN2, TM9SF2, TM9SF3, TMC4, TMC5, TMED6, TMED7-TICAM2, TMEFF1, TMEFF2, TMEM100, TMEM123, TMEM131L, TMEM132B, TMEM135, TMEM210, TMEM216, TMEM219, TMEM232, TMEM255B, TMEM38A, TMEM64, TMEM87A, TMOD4, TMPRSS2, TNFRSF10B, TNFRSF9, TNK2, TNKS2, TNN, TNPO1, TNRC18, TNRC6B, TNRC6C, TOM1L2, TOMM22, TOP3A, TOX, TP53, TP53BP1, TPCN1, TPD52, TPD52L1, TPD52L2, TPGS2, TPR, TPST1, TPTE, TPX2, TRAFD1, TRAM1, TRAPPC12, TRAPPC9, TRIM10, TRIM11, TRIM35, TRIM61, TRIM62, TRIO, TRIP11, TRIP12, TRMT11, TRPC6, TRPV1, TRRAP, TSC22D1, TSC22D3, TSEN34, TSEN54, TSFM, TSPAN1, TSPAN9, TSPO, TTC12, TTC33, TTC39A, TTC9C, TTLL11, TTLL12, TTYH1, TTYH3, TUB, TUBB2A, TUT7, TVP23C, TWIST1, TWIST2, TXLNB, TXNDC11, TXNDC16, TXNDC9, TXNL4A, TYW1, UACA, UBA2, UBA5, UBAP1, UBAP2L, UBE2E2, UBE2E3, UBE2G1, UBE2J2, UBE2L3, UBE2Q1, UBE3C, UBIAD1, UBL3, UBQLN2, UBR2, UBXN7, UCHL5, UFC1, UFM1, UGDH, UGGT1, UGT2A1, UHRF2, UIMC1, ULK4, UNC13B, UNC5C, UNC5D, UPB1, UPK3B, UQCR11, UQCRB, UROS, USB1, USE1, USO1, USP10, USP11, USP13, USP22, USP28, USP31, USP32, USP34, USP36, USP43, USP54, USP6, USP9X, USP9Y, UST, UTRN, VAMP5, VAMP8, VAX2, VGLL4, VMAC, VN1R1, VPS13A, VPS13B, VPS13D, VPS28, VPS33A, VPS4B, VPS53, VPS54, VPS72, VWA2, WAPL, WASF1, WASHC4, WBP1L, WDCP, WDFY3, WDPCP, WDR11, WDR43, WDR70, WDR74, WDR91, WIPI2, WNK1, WNK2, WNK3, WRAP53, WWC2, WWOX, WWP1, XIRP2, XPC, XPO7, XPR1, XRCC5, YAP1, YARS1, YJU2B, YWHAE, YWHAQ, YY1AP1, ZBED4, ZBTB1, ZBTB16, ZBTB20, ZBTB38, ZBTB4, ZBTB41, ZC3H12A, ZC3H15, ZC3H4, ZC3H8, ZC3HAV1, ZDHHC17, ZDHHC19, ZDHHC7, ZDHHC9, ZER1, ZFAND6, ZFAT, ZFHX3, ZFHX4, ZFP14, ZFP41, ZFP62, ZFPM1, ZFY, ZFYVE16, ZFYVE21, ZFYVE9, ZGPAT, ZKSCAN5, ZMAT2, ZMAT3, ZMAT4, ZMYND8, ZNF148, ZNF169, ZNF2, ZNF217, ZNF331, ZNF33A, ZNF33B, ZNF398, ZNF423, ZNF428, ZNF438, ZNF44, ZNF467, ZNF469, ZNF473, ZNF487, ZNF503, ZNF521, ZNF544, ZNF577, ZNF584, ZNF595, ZNF598, ZNF606, ZNF610, ZNF638, ZNF649, ZNF667, ZNF700, ZNF704, ZNF76, ZNF772, ZNF773, ZNF784, ZNF791, ZNF839, ZNG1A, ZRANB1, ZSWIM4, ZSWIM9, ZXDC, ZZEF1

Column: sj-xlsx-2-cix-10.1177_11769351211027592.xlsx-Table_S7-Unnamed_1
Caption: sj-xlsx-2-cix-10.1177_11769351211027592 – Supplemental material for Re-Evaluate Fusion Genes in Prostate Cancer  Click here for additional data file
Genes (6): FOXA1, KMT2D, LRP1B, PTEN, RB1, SPOP

Column: sj-xlsx-2-cix-10.1177_11769351211027592.xlsx-Table_S13-Unnamed_9
Caption: sj-xlsx-2-cix-10.1177_11769351211027592 – Supplemental material for Re-Evaluate Fusion Genes in Prostate Cancer  Click here for additional data file
Genes (1503): AAGAB, AANAT, ABCA13, ABCA4, ABCC3, ABCC8, ABHD16B, ABHD17A, ABL1, ABLIM1, ABLIM2, ABR, ABT1, ABTB1, ACAD8, ACAP2, ACOT7, ACSL6, ACTR1A, ACVR2A, ADAM12, ADAM15, ADAM33, ADAM8, ADAMTS10, ADAMTS2, ADAMTS5, ADAMTS8, ADAMTSL4, ADARB2, ADCY10, ADCY5, ADCY8, ADCYAP1R1, ADD1, ADD3, ADGRA2, ADGRD1, ADGRL1, ADK, ADORA1, ADPRH, ADRA1A, ADSS1, AFAP1, AFAP1L2, AFF3, AGAP1, AGBL1, AGO2, AGRN, AHCY, AHCYL2, AHDC1, AJAP1, AKAP13, AKR1C4, AKT1, ALOX15, ALOX15B, ALPL, AMER3, AMPD2, AMPD3, AMPH, ANAPC1, ANGEL1, ANGPT1, ANGPT4, ANK1, ANKRD10, ANKRD11, ANKRD13B, ANKRD53, ANKS1B, ANO1, ANO2, ANPEP, ANXA4, ANXA9, AOAH, AP1M2, AP2A2, APBA2, APBB1IP, APH1B, APOB, APOD, AQP2, ARAP3, ARHGAP18, ARHGAP20, ARHGAP22, ARHGAP25, ARHGDIB, ARHGEF1, ARHGEF16, ARHGEF17, ARHGEF2, ARHGEF3, ARHGEF4, ARID1A, ARID1B, ARK2C, ARL6IP1, ARL6IP5, ARNT2, ARRB1, ARSB, ASIC2, ASRGL1, ATAD3A, ATF6B, ATG10, ATG16L1, ATOH8, ATP10A, ATP11A, ATP11C, ATP1A4, ATP2A3, ATP2B4, ATP6V1C2, ATP8A2, ATRNL1, ATXN1, ATXN2, ATXN7L1, AUH, AUTS2, B3GNT2, B3GNT7, BACH2, BAHCC1, BAHD1, BAIAP2, BAIAP2L2, BANP, BARHL2, BARX1, BATF, BBS9, BCL11A, BCL2, BCL2L1, BCL9L, BCOR, BDNF, BFSP1, BICDL2, BIRC7, BLCAP, BLNK, BLOC1S1, BLOC1S5, BLVRA, BMP6, BNIP3, BPHL, BPIFA1, BPIFB2, BRF1, BRSK2, BSX, BTD, C10orf53, C10orf71, C11orf86, C11orf87, C12orf43, C14orf180, C1QL3, C1QTNF1, C1QTNF12, C1orf52, C1orf94, C22orf15, C3orf52, C8orf48, CA10, CA12, CABP1, CABP2, CACHD1, CACNA1B, CACNA1C, CACNA1D, CACNA1G, CACNA1H, CACNA2D1, CACNA2D2, CACNA2D3, CACNG1, CADM1, CADM3, CADPS, CALD1, CAMKK1, CAMTA1, CAP2, CAPN14, CAPN15, CAPZB, CARMIL2, CARS1, CASKIN2, CASZ1, CATSPERE, CAV2, CAVIN1, CBFA2T3, CBLC, CBR4, CBX6, CBX7, CC2D1B, CCDC102B, CCDC144A, CCDC154, CCDC160, CCDC172, CCDC27, CCDC40, CCDC57, CCDC74B, CCDC90B, CCDC93, CCKAR, CCND1, CCND2, CD247, CD53, CD7, CD83, CD8A, CD8B, CDC42BPB, CDC50A, CDCP1, CDH11, CDH13, CDH23, CDH4, CDHR5, CDK14, CDK3, CDYL, CELF4, CEP15, CFAP20, CFAP58, CFAP65, CGB5, CHAT, CHD7, CHLSN, CHN2, CHRD, CHRM5, CHST1, CHST11, CHST8, CIT, CLCN6, CLDN10, CLDN11, CLDN5, CLDN9, CLIP1, CLIP2, CLMP, CLNK, CLPB, CLVS1, CMIP, CNGB1, CNGB3, CNIH3, CNOT6L, CNP, CNR2, CNTN4, COL11A2, COL1A2, COL26A1, COL4A1, COL4A2, COL5A1, COL9A1, COL9A2, COL9A3, COLEC11, COPZ1, COQ8A, CORIN, CORO6, CPA2, CPAMD8, CPED1, CPNE4, CPNE6, CPNE8, CPQ, CPTP, CPXM2, CRACDL, CRADD, CRB2, CREB5, CREM, CRIM1, CRIP2, CRLS1, CRMP1, CRTC1, CRYBB1, CSF2, CSF3, CSGALNACT1, CSK, CSNK1A1L, CSNK1E, CSRNP1, CT45A1, CTF1, CTIF, CTRB1, CTTNBP2, CX3CL1, CXCL14, CXCL3, CYB561D1, CYFIP2, CYGB, CYP1A2, DAAM2, DAB2IP, DACT1, DACT2, DAGLA, DBX1, DCHS1, DCPS, DCUN1D2, DDX10, DEDD, DENND2A, DENND2B, DENND3, DENND5B, DEPDC7, DGKA, DGKZ, DHRS7B, DIP2C, DIXDC1, DKK3, DLGAP2, DLX5, DNAAF9, DNAH17, DNAJB14, DNAJB6, DNAJB8, DNAJC5, DNASE1, DNASE1L2, DNMT3A, DNMT3L, DOCK2, DOCK6, DOK3, DOK5, DPEP2, DPP10, DPP6, DRC9, DYDC2, DYNLT5, DYSF, E2F3, EBF2, EBF3, ECE1, ECE2, EDAR, EDEM1, EDIL3, EDN3, EEF2K, EEFSEC, EEIG1, EFCC1, EFEMP2, EFNA5, EFR3A, EIF2AK2, EIF4EBP1, EIF4G1, ELAC1, ELAPOR1, ELFN1, ELMO1, ELMO2, ELOC, EN2, ENGASE, ENOPH1, ENOX1, ENTPD1, ENTREP2, EPAS1, EPB41L3, EPB41L4A, EPB41L5, EPB42, EPHA10, EPS8L2, ERC2, ERG, ERICH1, ERRFI1, ESYT2, ETS1, EVA1A, EVI5L, EVX1, EXOC4, EXOSC10, EZR, F10, F2, F3, FA2H, FAIM2, FAM107A, FAM170B, FAM171A1, FAM193B, FAM194C, FAM222A, FAM81A, FAM90A1, FARP1, FAT1, FBRSL1, FBXL2, FBXO17, FBXO21, FCAMR, FCAR, FCHO1, FCN3, FERD3L, FERMT2, FEZF2, FFAR2, FGD5, FGF10, FGF17, FGF2, FGF23, FGGY, FGR, FHIP2A, FHL2, FIBIN, FILIP1, FITM1, FKBP1A, FKBP2, FLI1, FLII, FLNC, FLOT1, FLOT2, FLT1, FLT4, FMN1, FMN2, FNBP1L, FNDC1, FNIP2, FOLR1, FOSB, FOXI3, FOXK2, FOXN2, FRMD4A, FUT9, FXYD2, FXYD6, FZD10, GABBR1, GABRA5, GABRE, GABRR1, GAL3ST3, GALE, GALNT18, GALNT2, GALNT8, GALNT9, GALNTL6, GAMT, GAS2L1, GAS7, GBX2, GCK, GCLC, GCNT3, GDF11, GDPD5, GFOD2, GFPT2, GFRA1, GFRA2, GGA3, GGACT, GJA3, GJB2, GJB6, GLB1L2, GLCCI1, GLIPR1, GLO1, GM2A, GNB1, GNB3, GNG12, GNMT, GOLGA3, GPC6, GPM6A, GPR12, GPR132, GPR15, GPR156, GPR179, GPR45, GPX4, GRAMD1B, GREB1, GREM1, GRK5, GRM5, GSS, GSTO2, GTF2I, GTF2IRD1, GTF3C6, GUCY1A1, GUCY2C, GYG1, GYPC, H1-7, H4C6, HABP2, HAPLN3, HCFC1, HCN1, HDAC4, HDAC5, HDAC7, HDAC9, HDLBP, HECW1, HEPHL1, HERC3, HEXA, HGF, HID1, HIP1R, HIPK2, HIVEP3, HK2, HLA-DMB, HMGB2, HMGN3, HNF1A, HOATZ, HOMER2, HOXB1, HOXB4, HOXD3, HPD, HPS1, HSBP1, HSF1, HSPA4, HSPB1, HTR3B, HTT, HYAL2, HYKK, IFI27, IFNGR1, IFT140, IGF1, IGF2BP3, IGF2R, IGFBP7, IGSF9B, IKBKE, IKZF1, IL11RA, IL12RB2, IL17REL, IL18BP, IL2, IL21, IL2RA, IL3, IMPG1, INF2, INHBA, INHBE, INO80, INPP5A, INPP5B, INSM1, IQCE, IQGAP1, IQSEC1, IRAG1, IRF4, IRF8, IRS4, IRX2, IRX6, ISCU, ISM2, ITGA3, ITGA4, ITGA5, ITGA8, ITGA9, ITGAE, ITGB2, ITPK1, ITPKB, ITPR2, ITPRID1, JAK1, JARID2, KAZALD1, KCNAB2, KCNG1, KCNG3, KCNH2, KCNH8, KCNIP1, KCNIP2, KCNIP4, KCNJ11, KCNJ6, KCNN3, KCNQ1, KCNQ2, KCNQ3, KCNS1, KCP, KDM2B, KDM4B, KDM5C, KDM8, KIAA0319L, KIAA1549L, KIAA1614, KIF13A, KIF1B, KIF21B, KIF26A, KIF26B, KIF6, KIR2DL3, KIR2DL4, KIR3DL1, KIRREL3, KL, KLC2, KLF13, KLF16, KLHL2, KLHL22, KLHL29, KLHL38, KLK10, KLK12, KLK13, KLK14, KNCN, KNSTRN, KRABD4, KRT17, KRT28, KRT40, KRT84, KSR2, LACRT, LAIR1, LAMA2, LAMC2, LARP4, LCN15, LCP2, LDAH, LDB3, LDHA, LDLRAD4, LDLRAP1, LEFTY2, LGALS3BP, LGALS9, LGI2, LGMN, LGR5, LHX8, LHX9, LILRB1, LIN28B, LITAF, LMCD1, LMF1, LMNA, LMO4, LMO7, LMTK2, LONRF1, LOXHD1, LPCAT2, LPO, LPP, LPXN, LRCH1, LRIG3, LRIT1, LRMDA, LRP1, LRP1B, LRP5, LRP8, LRRC14B, LRRC15, LRRC20, LRRC25, LRRC36, LRRC37B, LRRC73, LRRFIP1, LRRK1, LST1, LTBP4, LY6G5C, LY6H, LY9, LYPD2, LYVE1, LZTS1, MAB21L3, MACROD1, MAD1L1, MAEA, MAFG, MAGEC1, MAGEC3, MAGEF1, MAGI2, MAML3, MAN1A1, MAN1C1, MAP3K20, MAPK12, MAPRE3, MARCKS, MARCKSL1, MBOAT1, MBOAT2, MCC, MCF2L, MCM8, MCPH1, MCTP2, MED13L, MED27, MEDAG, MEGF6, MESP2, METTL24, MEX3C, MFHAS1, MFSD6, MGAT5, MGAT5B, MGLL, MGRN1, MIB2, MICAL2, MIDEAS, MLEC, MLIP, MLXIP, MMEL1, MMP12, MMP14, MMP2, MMP23B, MMP3, MMS19, MOCS1, MOV10L1, MOXD1, MPDU1, MRGPRE, MRGPRF, MRGPRX1, MRGPRX3, MRPL14, MRPL38, MRPL44, MS4A7, MSMO1, MSRA, MSX2, MT1X, MTARC1, MTCL2, MTHFD1L, MTNR1A, MTSS1, MUC2, MVP, MXD4, MYH10, MYH4, MYLK3, MYO10, MYO15A, MYO5C, MYO7A, MYOF, MYOM2, MYT1L, NAA60, NAB2, NACC2, NAPB, NAT1, NAV2, NBEA, NBL1, NBPF1, NCALD, NCAPD3, NCKAP5, NCR1, NDRG1, NDUFAF1, NDUFV1, NECTIN1, NEU1, NEURL4, NEUROG3, NFASC, NFATC1, NGEF, NIBAN3, NID1, NIPAL3, NKAIN1, NKAPD1, NKD2, NKTR, NKX6-3, NME8, NOCT, NOD2, NOTUM, NPR3, NPS, NREP, NRXN1, NRXN2, NSD1, NSD2, NT5C, NT5C3A, NT5DC3, NTF3, NUCKS1, NUDT3, OBSCN, OC90, OGDHL, OIT3, OLFM2, OLFM3, OLFML3, OLIG3, OPCML, OR10AD1, OR2B2, OR6C65, ORMDL3, OSBP, OSBPL5, OSBPL7, OTP, OTUD3, OTUD7A, OTX1, OVOL1, OVOL2, OXGR1, OXNAD1, P2RX1, P2RX5, PACRG, PAPPA2, PARD3B, PARP10, PARVG, PATZ1, PAX1, PAX3, PAX5, PAX6, PCBP1, PCBP3, PCCA, PCDH11Y, PCDH12, PCDHGA1, PCK2, PCMTD2, PCOLCE, PCSK2, PCSK4, PDAP1, PDCD6, PDE1C, PDE2A, PDE4D, PDE6B, PDE7B, PDGFD, PDIA5, PDLIM7, PDPK1, PDZD2, PEAR1, PECAM1, PELI2, PENK, PEX10, PGCKA1, PHACTR3, PHF12, PHF2, PHF21A, PHKB, PHLDB2, PI16, PIAS4, PIK3C2A, PIK3R1, PIK3R2, PITPNC1, PITPNM1, PITPNM2, PIWIL1, PKN1, PKNOX2, PLA1A, PLA2G2A, PLA2G2C, PLA2G2E, PLA2G4C, PLCB1, PLCB2, PLCB3, PLCG1, PLCH2, PLCL2, PLCXD2, PLD3, PLEC, PLEKHF2, PLEKHG3, PLEKHG4B, PLEKHM3, PLEKHN1, PLPP1, PLPP2, PLPPR1, PLXNB1, PLXNC1, PLXND1, PMM2, PNLIP, PNLIPRP1, PNLIPRP2, PNPLA7, POLE3, POSTN, POU6F2, PPFIA1, PPFIBP2, PPIC, PPIL1, PPP1R17, PPP1R18, PPY, PRDM1, PRDM16, PRDM4, PRDX1, PRDX2, PREP, PRKAG2, PRKAR1B, PRKCE, PRKCQ, PRKCZ, PRKG1, PRL, PRMT3, PROK1, PROX2, PRPH, PRR15L, PRRX1, PSAP, PSORS1C1, PSTPIP1, PTAFR, PTDSS1, PTDSS2, PTH2, PTK2, PTPN1, PTPN6, PTPRG, PTPRJ, PTPRM, PTPRN2, PUM1, PVALB, PWWP2B, PWWP3B, PXDN, PYM1, R3HDM2, RAB11FIP3, RAB27A, RAB31, RAB3B, RAB40C, RAB43, RADIL, RALA, RAPGEF3, RARA, RASA3, RASAL1, RASAL3, RASGRP3, RASIP1, RASL11A, RASSF4, RBFOX1, RBFOX3, RBM22, RBM24, RBM47, RCC2, RER1, RERE, REXO2, RFTN1, RFTN2, RFX2, RGS12, RGS14, RGS20, RHBDF1, RHOF, RHOJ, RIIAD1, RIMBP2, RINL, RNF121, RNF141, RNF207, RNF216, RNF44, ROPN1B, ROR1, RPS6KA2, RRAS2, RTEL1, RUNX1, RXFP2, RXFP4, RYR2, RYR3, S100A3, S100A9, SACK1F, SAMD3, SAMD5, SAPCD2, SAXO5, SBK1, SBNO2, SBSPON, SCAMP5, SCAND3, SCARA5, SCN3A, SCOC, SCRT2, SCYL3, SDC1, SDC3, SDK1, SEC14L1, SEC14L3, SEC31B, SELE, SELENOW, SEMA3F, SEMA3G, SEMA4B, SEMA5A, SEMG1, SEMG2, SERPINA11, SERPINA12, SERPINA6, SERTAD1, SERTAD4, SETD7, SF1, SFRP1, SFTA2, SGCA, SGMS1, SH2D3C, SH3BP1, SH3BP2, SH3BP5, SH3D19, SH3PXD2A, SH3PXD2B, SH3RF1, SH3RF3, SH3TC1, SHANK3, SHB, SHH, SHISA3, SHISA9, SHISAL1, SHROOM4, SIGLEC15, SIGLEC7, SIGLEC9, SIRAL2, SIX1, SKI, SKIDA1, SLAIN2, SLAMF8, SLC13A1, SLC16A3, SLC1A7, SLC22A11, SLC22A5, SLC25A12, SLC25A33, SLC25A37, SLC2A9, SLC30A8, SLC35A1, SLC35B4, SLC35F1, SLC35F3, SLC35F4, SLC35H1, SLC38A10, SLC39A4, SLC41A3, SLC44A1, SLC44A2, SLC44A3, SLC45A4, SLC47A2, SLC4A4, SLC60A1, SLC6A2, SLC6A6, SLC7A7, SLC9A1, SLC9A3, SLCO3A1, SLIT3, SLITRK2, SMAD9, SMARCD3, SMCO4, SMCP, SMIM11, SMIM3, SMOC1, SMOC2, SMPD3, SMTNL2, SMURF1, SNAP47, SNAP91, SNAPC4, SNTG2, SNX18, SNX25, SNX30, SORBS1, SORBS2, SORBS3, SORCS2, SOX1, SOX10, SOX13, SOX9, SP5, SP6, SP8, SP9, SPACA7, SPARC, SPEG, SPEM1, SPI1, SPMIP5, SPSB2, SPTBN1, SPTBN4, SREK1, SRGN, SRMS, SRPK2, SRRM4, SSBP3, SSTR3, SSX5, ST3GAL1, ST3GAL2, ST6GAL2, STARD3, STAT1, STEAP3, STEAP4, STK32B, STK32C, STK39, STK40, STX18, STX1A, STX2, SUGCT, SULF1, SULF2, SUMF1, SUN1, SWAP70, SYNDIG1, SYNGAP1, SYNJ2, SYNPO, SYT13, SYT7, SYTL4, SZRD1, TAF4, TAFA5, TAGLN2, TAL1, TANC1, TAPT1, TBC1D2B, TBC1D8, TBPL1, TBX1, TBX15, TBX4, TBX5, TBXAS1, TCEANC2, TCF7L1, TCHHL1, TCIM, TCL1A, TDRD1, TDRD10, TEAD1, TET2, TFAP2A, TFDP1, TGFB1I1, TGFBR2, TGFBR3, THAP4, THPO, THSD7A, TIAM1, TIGAR, TIMM44, TIMP2, TIPE1, TJP2, TK2, TKT, TLCD3A, TLE1, TLR6, TM2D3, TM4SF18, TMC1, TMCC2, TMEM100, TMEM114, TMEM120B, TMEM132E, TMEM154, TMEM163, TMEM164, TMEM169, TMEM175, TMEM184A, TMEM190, TMEM217, TMEM220, TMEM234, TMEM273, TMEM41A, TMEM62, TMEM71, TMEM86A, TMEM9, TMIE, TMPRSS4, TNFAIP2, TNFAIP8, TNFRSF10C, TNFRSF12A, TNFRSF19, TNN, TNR, TNRC6B, TNS1, TNS3, TNXB, TOLLIP, TOMM20, TOMM22, TOX, TOX2, TP53INP1, TPCN2, TPM1, TPO, TPRG1, TPST1, TRABD2A, TRAF3, TRAF3IP2, TRAK1, TRERF1, TRIB2, TRIM10, TRIM2, TRIM27, TRIM71, TRIML1, TRIO, TRIP10, TRIP6, TRNAU1AP, TRPA1, TRPC6, TRRAP, TSC2, TSC22D3, TSPAN12, TSPAN14, TSPAN18, TSPAN32, TSPAN4, TSPAN9, TTBK1, TTC7A, TTLL10, TUB, TUBB3, TULP1, TXNRD2, UBASH3B, UBE2E2, UBE2I, UCN3, UGGT1, UNC5B, UNK, UQCC2, UROS, USP2, USP30, USP36, USP44, USP7, UST, VARS1, VAV2, VAX1, VCAN, VGLL1, VGLL2, VGLL4, VPS13D, VPS26B, VPS37B, VPS53, VPS9D1, VSTM2A, VSTM4, VSX2, VTI1A, WDFY4, WDR35, WDR37, WDR46, WDR72, WDR86, WIPF1, WIPF3, WNK2, WNT2, WNT3A, WNT6, WNT7A, WNT7B, WNT9A, WT1, WTIP, WWOX, XAF1, XDH, XKR4, XPO6, XXYLT1, XYLT1, YBX3, YWHAH, ZBTB16, ZBTB20, ZBTB34, ZBTB40, ZBTB42, ZBTB46, ZC3H11A, ZC3H12B, ZCCHC14, ZDHHC14, ZDHHC2, ZDHHC9, ZFC3H1, ZFP36L2, ZFPM1, ZFYVE27, ZHX1, ZIC1, ZIC4, ZIC5, ZMIZ1, ZNF213, ZNF215, ZNF331, ZNF365, ZNF385A, ZNF423, ZNF438, ZNF519, ZNF536, ZNF608, ZNF627, ZNF653, ZNF672, ZNF738, ZNF771, ZNF8, ZNF98, ZSCAN26, ZSWIM4
